Paper: PMC8485048
Gene lists read by software from the paper's tables and supplementary files (Rummagene). Names were converted to human gene symbols, whatever the organism studied; row order is not kept.

Column: fimmu-12-738955.nxml--Surface_Marker
Caption: BRM are phenotypically distinct from their systemic memory and non-memory counterparts (7) – see **Table 2**  Surface Marker Expression of Human/Mouse Pulmonary BRMCD38CD80CD27CD73PD-L2 (CD273)CD20CD69Mouse (7, 12, 35, 39)CD44CD11aCXCR3
Genes (7): CD38, CD80, CD44, CXCR3, CD27, NT5E, CD69
